Gene lists read by software from the paper's tables and supplementary files (Rummagene). Names were converted to human gene symbols, whatever the organism studied; row order is not kept.

Genes (6): PKM SLC2A1 PGK1 ENO1 TPI1 ALDOA
Column: 12920_2025_Article_2253.nxml-Table_1-Gene; 12920_2025_2253_MOESM2_ESM.docx-0-Gene_Name; 12920_2025_2253_MOESM2_ESM.docx-5-Gene_Symbol

Paper: PMC12595624
